Paper: PMC8456741
Gene lists read by software from the paper's tables and supplementary files (Rummagene). Names were converted to human gene symbols, whatever the organism studied; row order is not kept.

Column: v1.xml-Table_1-Gene
Genes (28): ABCB4, APCDD1, ATP1A1, CABP7, CYB5A, CYP11B2, DIAPH2, DKK3, FGG, GABBR2, GATA6, HSD3B2, KCNJ5, LGR5, NKD1, NR1H4, NR5A1, ORM1, PRKACB, S100A10, SHOC1, SLC13A5, SLC27A2, TERF2IP, TMEFF2, TSPAN12, VSNL1, WNT4
